Paper: PMC13744854
Source: Rummagene, which extracts columns of genes from supplementary tables. Genes are given as human symbols even where the study used another organism, and not in the table's order.

Column: mmc1.docx-2-Genes
Genes (22): AFF3, AMN1, BANP, CAPN8, CKMT1B, CLTRN, CYP2C18, HSPA5, HSPH1, LYG2, NOG, NR0B1, RASAL1, RLN3, SLC34A1, ST3GAL1, TFF3, TMEM140, TMEM229B, TRPM6, VDR, ZFP92
